Paper: PMC12100466
Gene lists read by software from the paper's tables and supplementary files (Rummagene). Names were converted to human gene symbols, whatever the organism studied; row order is not kept.

Column: TA-013-D5TA01234A.nxml-Table_1-Label
Genes (8): C4A C6 C12orf57 C7 C2 C3 C9 C5

Column: TA-013-D5TA01234A-s001.pdf-0-Label
Genes (7): C9 C7 C3 C6 C5 C12orf57 C4A
